Paper: PMC3797516
Source: Rummagene, which extracts columns of genes from supplementary tables. Genes are given as human symbols even where the study used another organism, and not in the table's order.

Column: v1.xml-Table_1-Gene
Genes (25): SLC16A1 PGAM1 CA9 HILPDA TPI1 ANLN SDC1 ANGPTL4 ENO1 KCTD11 BNC1 CDKN3 GNAI1 ALDOA MRGBP COL4A6 KRT17 P4HA1 DCBLD1 PGK1 FOSL1 LDHA SLC2A1 VEGFA SACK1B
